Paper: PMC12427666
Gene lists read by software from the paper's tables and supplementary files (Rummagene). Names were converted to human gene symbols, whatever the organism studied; row order is not kept.

Column: ijms-26-08243.nxml-Table_5-PCG_at_SNP_Position
Genes (9): RPP14, ADAM33, MVK, ITM2B, SLC35F3, LEPR, ASTN2, ZBTB16, UNC79
